Paper: PMC4013295
Gene lists read by software from the paper's tables and supplementary files (Rummagene). Names were converted to human gene symbols, whatever the organism studied; row order is not kept.

Column: 1750-1172-9-71.nxml--Type_of_mucin
Caption: Mucins are a diverse family of high molecular weight, heavily glycosylated proteins (Table **2**)  Classification, designation and distribution of mucin familyMembrane-associatedMUC3AMUC3BMUC4MUC11MUC12MUC13MUC15MUC16MUC17MUC20MUC21SecretedMUC5ACMUC5BMUC6Non-gel-formingMUC7MUC8MUC9
Genes (15): MUC12 MUC13 MUC15 MUC16 MUC17 MUC20 MUC21 MUC3A MUC3B MUC4 MUC5AC MUC5B MUC6 MUC7 MUC8
